Gene lists read by software from the paper's tables and supplementary files (Rummagene). Names were converted to human gene symbols, whatever the organism studied; row order is not kept.

Genes (15): DNAAF1, DSPP, EGFL7, LRP1B, MAST4, MGAM, MUCL3, MX2, PRB3, PRDM2, PRDM8, RUBCN, SPANXN2, TRIOBP, ZNF717
Column: ol-12-04-2319.nxml--Gene
Caption: confirmed variants, 13 occurred as SNVs, including three synonymous SNVs, and two comprised insertions (**Table IV**)  Variants identified in sporadic pituitary adenomasDPCR1DSPPEGFL7KIAA0226LRRC50LRP1BMAST4MGAMMX2PRB3PRDM2PRDM8SPANXN2TRIOBPZNF717

Paper: PMC5038494
